Gene lists read by software from the paper's tables and supplementary files (Rummagene). Names were converted to human gene symbols, whatever the organism studied; row order is not kept.

Genes (21): AGO2, AQP3, BACH2, CSF1, CTSS, DOK2, GPR132, IL15, LYRM7, MMP12, NEU4, NR4A3, OTULINL, PLXNC1, PTPN2, RERE, RGS14, RORC, S100A7, SIK3, TNFRSF1B
Column: 41467_2023_Article_41180.nxml--Unnamed_10
Caption: The discovery European meta-analysis (N = 864,98**2**)  Novel genome-wide significant loci in European-only analysisGeneRERETNFRSF1BCSF1CTSSRORCcRORCS100A7S100A12cAHSA2PMERTKcNEU4IL15OTULINLLYRM7RGS14BACH2CREB5cDOK2AGO2AQP3NR4A3MMP12SIK3PLXNC1GPR132PTPN2

Genes (75): ACO2, ACTL9, ADAD1, AFF1, ARRDC1, ATF6B, BLTP1, CARD11, CCDC80, CD200R1, CD247, CLEC16A, CSF2RB, CYP24A1, D2HGDH, DIPK2A, DMRTA1, DSC1, EGR2, EHMT1, EMSY, ETS1, EVI5, FLG, GLB1, GPSM3, HLA-B, HLA-DQA1, IL13, IL18R1, IL18RAP, IL21, IL22, IL2RA, IL33R, IL6R, IL7R, INPP5D, IQGAP1, ITGB8, KIF3A, LCE3A, MICB, NLRP10, OR10A3, OVOL1, PCDH9, PGS1, PPP2R3C, PRKCQ, PRORP, PRR5L, PUS10, RTEL1, RUNX3, SERPINB7, SLC9A4, SMAD3, STAT3, STAT6, TAGAP, TESPA1, TLR1, TNFRSF11A, TNFRSF6B, TNFSF4, TNXB, TRAF3, TRIB1, XIRP2, ZBTB1, ZBTB10, ZBTB38, ZNF365, ZNF652
Column: 41467_2023_41180_MOESM4_ESM.xlsx-Supplementary_Data_1-Unnamed_3
Caption: recent GWAS meta-analysis within the EAGLE (EArly Genetics and Lifecourse Epidemiology) consortium, published in 20**1**  Supplementary Data 1-13

Genes (1022): ABCG4, ABHD16A, ABHD16B, ABI3, ACBD4, ACER3, ACLY, ACOXL, ACSL6, ACTL9, ADAD1, ADAM11, ADAMTS10, ADAMTSL4, ADAR, ADD2, ADO, ADSS1, AFF4, AFG2A, AFG3L2, AGER, AGO2, AGPAT1, AGTRAP, AHCYL1, AHNAK2, AIF1, AKT1, ALG2, ALX3, AMIGO1, AMN, AMPD2, ANAPC1, ANGPTL4, ANKH, ANKRD16, ANKRD18B, ANKRD45, ANKRD52, ANKRD53, ANKRD9, ANP32E, ANXA9, AP5B1, APH1A, APOA1, APOA4, APOA5, APOC3, APOF, APOM, APTX, AQP10, AQP3, AQP7, ARCN1, ARFGAP1, ARFRP1, ARHGAP27, ARNT, ASB13, ATF6B, ATG3, ATG4B, ATP5MC1, ATP5MG, ATP6V0A1, ATP6V0E1, ATP6V1B1, ATP6V1G2, ATP8B2, ATXN7L2, B3GNT6, B4GALNT2, B4GALT1, B4GALT7, BACE1, BACH2, BAG1, BAG6, BANF1, BAZ1A, BBS12, BCL11A, BCL2L11, BCL9L, BECN1, BIRC2, BIRC7, BLOC1S1, BLTP1, BMP1, BNIP1, BNIPL, BOC, BOK, BRD2, BRF1, BTBD6, BTLA, BTNL2, BUD13, C11orf68, C14orf180, C17orf113, C1QL1, C1QTNF5, C1QTNF6, C1orf105, C1orf167, C1orf54, C1orf56, C2, C20orf204, C2CD2L, C2CD4D, C4A, C4B, C6orf15, C6orf47, CA14, CACNG2, CAMK4, CAPN5, CAPSL, CASC3, CASP8AP2, CATSPER1, CAVIN1, CBL, CBX1, CCDC80, CCDC85B, CCHCR1, CCNI2, CCR10, CCR4, CCR7, CD200R1, CD200R1L, CD207, CD320, CD63, CDC42BPB, CDC42EP2, CDC42SE1, CDC42SE2, CDC6, CDCA4, CDK2, CDK5RAP3, CDSN, CELF3, CENATAC, CEP164, CEP170B, CEP192, CEP76, CEP83, CERS2, CERS4, CFAP141, CFAP44, CFB, CFL1, CFL2, CGN, CHMP5, CHRAC1, CHRNA4, CHRNB2, CHTOP, CIART, CIDEA, CIITA, CIMIP4, CINP, CLASP2, CLBA1, CLCN6, CLEC16A, CLEC4F, CLIC1, CLIC4, CNIH2, CNOT10, CNP, CNPY2, CNTD1, CNTNAP1, COA3, COASY, COL11A2, COL15A1, COL20A1, COMMD9, COPZ2, COQ10A, CPVL, CRADD, CRCT1, CREB3L4, CREB5, CREBRF, CRIP1, CRIP2, CRNN, CRTAP, CRTC2, CS, CSF1, CSF2, CSF2RB, CSNK2B, CST6, CTSK, CTSS, CTSW, CXCR5, CYB561D1, CYP21A2, CYTH4, D2HGDH, DBN1, DCAKD, DCUN1D5, DDAH2, DDX39B, DDX41, DDX6, DEMA1, DENND4B, DEXI, DGKA, DHX58, DISP3, DMTN, DNAAF19, DNAJA1, DNAJC14, DNAJC5, DNAJC7, DNM3, DOK2, DOK3, DPAGT1, DPF2, DRAP1, DRAXIN, DRC12, DSCAML1, DTYMK, DUSP1, DXO, DYNC1LI1, DYNC2H1, DYNLT1, ECM1, EEF1A2, EFCAB13, EFEMP2, EFTUD2, EGFL8, EGR2, EHBP1L1, EHMT2, EIF1AD, EIF3D, ELFN2, EMSY, ENO1, ENSA, EPS8L3, ERBB3, ERGIC1, ERP44, ERRFI1, ESYT1, ETS1, EXOC3L4, EZH1, EZR, F12, FAM117A, FAM153A, FAM177A1, FAM187A, FAM193B, FAM240C, FAM89B, FARP2, FASLG, FBH1, FBXL2, FBXO2, FBXO44, FBXO6, FGF17, FGF2, FGFR4, FHIP2B, FIBP, FIGLA, FKBPL, FLG, FLG2, FLI1, FMNL1, FNDC1, FNDC11, FNIP1, FOSL1, FOXR1, FOXRED2, FRMD8, GABPB2, GAL3ST2, GAL3ST3, GATAD2B, GDF11, GDF9, GDI2, GFAP, GFRA2, GHDC, GIP, GJA10, GJC1, GJD3, GLB1, GLS2, GMEB2, GNAI3, GNAT2, GNGT2, GOLPH3L, GPANK1, GPR132, GPR61, GPSM3, GRK6, GSTM1, GSTM2, GSTM3, GSTM4, GSTM5, GTPBP8, GVQW3, H2AX, HAX1, HCRT, HELZ2, HEXIM1, HEXIM2, HIGD1B, HINFP, HINT1, HK3, HLA-B, HLA-C, HLA-DMA, HLA-DMB, HLA-DOA, HLA-DOB, HLA-DPA1, HLA-DPB1, HLA-DQA1, HLA-DQA2, HLA-DQB1, HLA-DQB2, HLA-DRA, HLA-DRB1, HLA-DRB5, HMBS, HNRNPM, HORMAD1, HR, HRNR, HSD17B1, HSPA1A, HSPA1B, HSPA1L, HSPA4, HYOU1, ID2, IFNG, IFT27, IFT46, IFTAP, IGF2BP1, IGFBP4, IKZF4, IL13, IL15, IL15RA, IL18R1, IL18RAP, IL1R1, IL1R2, IL2, IL21, IL22, IL23A, IL26, IL2RA, IL2RB, IL3, IL33R, IL36R, IL4, IL5, IL6R, IL7R, ILF2, INF2, ING5, INPP4B, INSM2, INTS3, IRF1, ITGA7, ITGB3, IVL, JAG2, JTB, KANK3, KAT2A, KAT5, KAT7, KCNC4, KCNH4, KCNK7, KCNN3, KCNQ2, KCTD17, KIAA2013, KIDINS220, KIF18B, KIF3A, KLC2, KLHL10, KLHL11, KMT2A, KPLCE, KPNB1, KPRP, KRT10, KRT12, KRT20, KRT222, KRT23, KRT24, KRT25, KRT26, KRT27, KRT28, KRT39, KRT40, KRTAP1-1, KRTAP1-3, KRTAP1-4, KRTAP1-5, KRTAP2-1, KRTAP2-2, KRTAP2-3, KRTAP2-4, KRTAP3-1, KRTAP3-2, KRTAP3-3, KRTAP4-16, KRTAP4-7, KRTAP4-8, LCE1A, LCE1B, LCE1C, LCE1D, LCE1E, LCE1F, LCE2A, LCE2B, LCE2C, LCE2D, LCE3A, LCE3B, LCE3C, LCE3D, LCE3E, LCE4A, LCE5A, LCE6A, LDLRAD3, LDLRAD4, LEAP2, LELP1, LGI3, LIME1, LINC02210-CRHR1, LINGO4, LITAF, LKAAEAR1, LMAN2, LMBRD2, LORICRIN, LRRC32, LRRC46, LSM2, LST1, LTA, LTAP1, LTB, LTBP3, LY6G5B, LY6G5C, LY6G6C, LY6G6D, LY6G6F, LYRM7, LYSMD1, MACO1, MAD2L2, MAP3K11, MAP3K14, MAP3K7, MARCHF2, MBD3L1, MCAM, MCCD1, MCEE, MCL1, MDN1, MEIKIN, MERTK, MFN2, MFRP, MICA, MICB, MIIP, MINDY1, MIP, MLLT11, MLX, MMP1, MMP10, MMP13, MMP19, MMP20, MMP27, MMP3, MMP7, MMP8, MOK, MPHOSPH10, MPIG6B, MPST, MRPL10, MRPL9, MRPS28, MSH5, MSL1, MTA1, MTHFR, MTMR11, MUC16, MUC22, MUS81, MXD3, MYL6, MYL6B, MYO1F, MYO7A, MYT1, NABP2, NADK2, NAGK, NAGLU, NCF4, NCMAP, NCR3, NDUFA7, NELFE, NEU1, NEU4, NEURL1B, NFE2L1, NFILZ, NFKBIA, NFKBIL1, NFX1, NGFR, NHERF4, NIPAL3, NKAIN4, NKIRAS2, NKX2-5, NLRX1, NMT1, NOAZFP, NOL6, NOTCH4, NPBWR2, NPEPPS, NPM2, NPPA, NPPB, NPR1, NR4A3, NSD1, NSMCE2, NT5C3B, NUBP1, NUDT14, NUDT6, NUP107, NUP210L, NXPH3, OAZ3, ODAD4, OMP, OPRL1, OR10P1, OR1M1, OR2AP1, OR2Z1, OR6C4, OR6C68, OR7G1, OR7G2, OR7G3, ORMDL2, OSBPL7, OTULIN, OTULINL, OVOL1, P4HA2, PA2G4, PACS1, PACS2, PAFAH1B2, PAIP2B, PAN2, PAPOLG, PARK7, PBX2, PBXIP1, PCNX3, PCSK7, PDCD1, PDLIM4, PDLIM7, PEX13, PFKFB3, PFN3, PGLYRP3, PGLYRP4, PHB1, PHLDB1, PHOSPHO1, PHYHIP, PI4KB, PIGC, PIP5K1A, PIWIL2, PLCD3, PLD4, PLEKHH3, PLEKHM1, PLEKHO1, PLOD1, PLXNC1, PMEL, PMVK, PNPO, POGZ, POLA2, POLR3D, POU5F1, PPDPF, PPP2R3C, PPT2, PRAM1, PRDX6, PRELID1, PRELID3A, PRKCQ, PRM1, PRM2, PRM3, PRORP, PRPF3, PRPF6, PRR15L, PRR5L, PRR7, PRR9, PRRC2A, PRRT1, PRSS3, PRUNE1, PSMA5, PSMA6, PSMB4, PSMB8, PSMB9, PSMC3IP, PSMD4, PSMG2, PSORS1C1, PSORS1C2, PTK2, PTK6, PTPN2, PUS10, PVALB, PYM1, RAB11B, RAB13, RAB1B, RAB24, RAB5B, RAB5C, RAC2, RAD50, RAG1, RAG2, RALGAPA1, RAMP2, RANBP3L, RAP1B, RAPGEF6, RAPGEFL1, RARA, RBM17, RCAN3, RCOR1, RDH5, REEP4, REL, RELA, RERE, RETREG3, RFX5, RGS14, RGS19, RHCE, RHD, RIIAD1, RMI2, RMP64, RNASEH2C, RNF214, RNF26, RNF41, RNF5, RORC, RPL26L1, RPL41, RPRD2, RPS25, RPS26, RPS27, RPS28, RPTN, RSPH3, RSRP1, RTEL1, RTKN2, RTP5, RUNX3, S100A1, S100A10, S100A11, S100A12, S100A13, S100A14, S100A16, S100A2, S100A3, S100A4, S100A5, S100A6, S100A7, S100A7A, S100A8, S100A9, SAMD10, SANBR, SAPCD1, SARNP, SART1, SATB1, SAXO6, SCRN2, SCYL1, SEC61B, SEH1L, SELENBP1, SEMA6C, SEPTIN2, SEPTIN8, SETDB1, SF3B2, SF3B4, SFTPC, SH3PXD2B, SHE, SHROOM1, SIDT2, SIK3, SIPA1, SIVA1, SKAP1, SKIC2, SKP2, SLC22A4, SLC22A5, SLC25A45, SLC25A46, SLC27A3, SLC2A4RG, SLC34A1, SLC35A5, SLC35B1, SLC35E3, SLC37A4, SLC39A1, SLC39A14, SLC39A5, SLC44A4, SLC45A1, SLC67A2, SLC6A17, SLC9A2, SLC9A4, SLC9C2, SMARCC2, SMARCE1, SMCP, SMU1, SNAPIN, SNF8, SNX11, SNX27, SNX32, SOCS1, SORT1, SOWAHA, SOX18, SP2, SP6, SPATA32, SPEF2, SPINK4, SPIRE1, SPOP, SPRR1A, SPRR1B, SPRR2A, SPRR2B, SPRR2D, SPRR2E, SPRR2F, SPRR2G, SPRR3, SPRR4, SPRYD4, SRMS, SRP54, SRRM1, STARD4, STAT2, STAT3, STAT5A, STAT5B, STK25, STMN3, STRIP1, STX17, SUCO, SUOX, SUSD5, SV2A, SYF2, SYPL2, SYTL3, TAC4, TAGAP, TAGLN, TAP1, TAP2, TARS2, TASOR2, TBKBP1, TBX21, TCEA2, TCF19, TCHH, TCHHL1, TDRD10, TDRKH, TECPR2, TEDC1, TEKT5, TEX22, TEX261, TEX50, TGFA, TGFBR1, THAP12, THAP4, THEM4, THEM5, TIGD3, TIMELESS, TIPE2, TMCC3, TMED9, TMEM121, TMEM123, TMEM179, TMEM181, TMEM182, TMEM232, TMEM25, TMEM50A, TMOD4, TMPPE, TMPRSS6, TMT1B, TNF, TNFAIP2, TNFRSF1B, TNFRSF6B, TNFRSF8, TNFRSF9, TNFSF18, TNFSF4, TNP2, TNS4, TNXB, TOP2A, TPD52, TPD52L2, TPM3, TRAF3, TRAF6, TRAPPC4, TRAPPC9, TREH, TRIB1, TRIL, TRIM71, TRIO, TSBP1, TSGA10IP, TSKU, TSLP, TST, TTC36, TUBB6, TUBG1, TUBG2, TUFT1, TVP23A, TXN2, UBAP2, UBAP2L, UBE2Q1, UBE2R2, UBE2Z, UBE4A, UBL4B, UBP1, UBTD2, UCKL1, UGT3A1, UGT3A2, UIMC1, UNC5A, UPK2, UQCRQ, USP2, USP34, UVRAG, VARS1, VAX2, VPS11, VPS13D, VPS25, VPS45, VPS72, VWA7, WDR36, WHR1, WIPF2, WNK4, WNT11, XPO7, YIF1A, YTHDF1, ZBTB10, ZBTB12, ZBTB42, ZBTB46, ZC3H10, ZCCHC10, ZGPAT, ZNF317, ZNF346, ZNF365, ZNF385C, ZNF414, ZNF512B, ZNF558, ZNF638, ZNF652, ZNF687, ZNF704, ZNF839, ZNRD2, ZPR1
Column: 41467_2023_41180_MOESM4_ESM.xlsx-Supplementary_Data_11-Unnamed_2
Caption: recent GWAS meta-analysis within the EAGLE (EArly Genetics and Lifecourse Epidemiology) consortium, published in 20**1**  Supplementary Data 1-13

Genes (1031): ABCG4, ABHD16A, ABHD16B, ABI3, ACBD4, ACER3, ACLY, ACOXL, ACSL6, ACTL9, ADAD1, ADAM11, ADAMTS10, ADAMTSL4, ADAR, ADD2, ADO, ADSS1, AFF4, AFG2A, AFG3L2, AGER, AGO2, AGPAT1, AGTRAP, AHCYL1, AHNAK2, AIF1, AKT1, ALG2, ALX3, AMIGO1, AMN, AMPD2, ANAPC1, ANGPTL4, ANKH, ANKRD16, ANKRD18B, ANKRD45, ANKRD52, ANKRD53, ANKRD9, ANP32E, ANXA9, AP5B1, APH1A, APOA1, APOA4, APOA5, APOC3, APOF, APOM, APTX, AQP10, AQP3, AQP7, ARCN1, ARFGAP1, ARFRP1, ARHGAP27, ARNT, ASB13, ATF6B, ATG3, ATG4B, ATP5MC1, ATP5MG, ATP6V0A1, ATP6V0E1, ATP6V1B1, ATP6V1G2, ATP8B2, ATXN7L2, B3GNT6, B4GALNT2, B4GALT1, B4GALT7, BACE1, BACH2, BAG1, BAG6, BANF1, BAZ1A, BBS12, BCL11A, BCL2L11, BCL9L, BECN1, BIRC2, BIRC7, BLOC1S1, BLTP1, BMP1, BNIP1, BNIPL, BOC, BOK, BRD2, BRF1, BTBD6, BTLA, BTNL2, BUD13, C11orf68, C14orf180, C17orf113, C1QL1, C1QTNF5, C1QTNF6, C1orf105, C1orf167, C1orf54, C1orf56, C2, C20orf204, C2CD2L, C2CD4D, C4A, C4B, C6orf15, C6orf47, CA14, CACNG2, CAMK4, CAPN5, CAPSL, CASC3, CASP8AP2, CATSPER1, CAVIN1, CBL, CBX1, CCDC80, CCDC85B, CCHCR1, CCNI2, CCR10, CCR4, CCR7, CD200R1, CD200R1L, CD207, CD320, CD63, CDC42BPB, CDC42EP2, CDC42SE1, CDC42SE2, CDC6, CDCA4, CDK2, CDK5RAP3, CDSN, CELF3, CENATAC, CEP164, CEP170B, CEP192, CEP76, CEP83, CERS2, CERS4, CFAP141, CFAP44, CFB, CFL1, CFL2, CGN, CHMP5, CHN2, CHRAC1, CHRNA4, CHRNB2, CHTOP, CIART, CIDEA, CIITA, CIMIP4, CINP, CLASP2, CLBA1, CLCN6, CLEC16A, CLEC4F, CLIC1, CLIC4, CNIH2, CNOT10, CNP, CNPY2, CNTD1, CNTNAP1, COA3, COASY, COL11A2, COL15A1, COL20A1, COMMD9, COPZ2, COQ10A, CPVL, CRADD, CRCT1, CREB3L4, CREB5, CREBRF, CRIP1, CRIP2, CRNN, CRTAP, CRTC2, CS, CSF1, CSF2, CSF2RB, CSNK2B, CST6, CTSK, CTSS, CTSW, CXCR5, CYB561D1, CYP21A2, CYTH4, D2HGDH, DBN1, DCAKD, DCUN1D5, DDAH2, DDX39B, DDX41, DDX6, DEMA1, DENND4B, DEXI, DGKA, DHX58, DISP3, DMTN, DNAAF19, DNAJA1, DNAJC14, DNAJC5, DNAJC7, DNM3, DOK2, DOK3, DPAGT1, DPF2, DRAP1, DRAXIN, DRC12, DSCAML1, DTYMK, DUSP1, DXO, DYNC1LI1, DYNC2H1, DYNLT1, ECM1, EEF1A2, EFCAB13, EFEMP2, EFTUD2, EGFL8, EGR2, EHBP1L1, EHMT2, EIF1AD, EIF3D, ELFN2, EMSY, ENO1, ENSA, EPS8L3, ERBB3, ERGIC1, ERP44, ERRFI1, ESYT1, ETS1, EXOC3L4, EZH1, EZR, F12, FAM117A, FAM153A, FAM177A1, FAM187A, FAM193B, FAM240C, FAM89B, FARP2, FASLG, FBH1, FBXL2, FBXO2, FBXO44, FBXO6, FGF17, FGF2, FGFR4, FHIP2B, FIBP, FIGLA, FKBPL, FLG, FLG2, FLI1, FMNL1, FNDC1, FNDC11, FNIP1, FOSL1, FOXR1, FOXRED2, FRMD8, GABPB2, GAL3ST2, GAL3ST3, GATAD2B, GDF11, GDF9, GDI2, GFAP, GFRA2, GHDC, GIP, GJA10, GJC1, GJD3, GLB1, GLS2, GMEB2, GNAI3, GNAT2, GNGT2, GOLPH3L, GPANK1, GPR132, GPR61, GPSM3, GRK6, GSTM1, GSTM2, GSTM3, GSTM4, GSTM5, GTPBP8, GVQW3, H2AX, HAX1, HCRT, HELZ2, HEXIM1, HEXIM2, HIGD1B, HINFP, HINT1, HK3, HLA-B, HLA-C, HLA-DMA, HLA-DMB, HLA-DOA, HLA-DOB, HLA-DPA1, HLA-DPB1, HLA-DQA1, HLA-DQA2, HLA-DQB1, HLA-DQB2, HLA-DQB3, HLA-DRA, HLA-DRB1, HLA-DRB5, HMBS, HNRNPM, HORMAD1, HR, HRNR, HSD17B1, HSPA1A, HSPA1B, HSPA1L, HSPA4, HSPB9, HYOU1, ID2, IFNG, IFT27, IFT46, IFTAP, IGF2BP1, IGFBP4, IKZF4, IL13, IL15, IL15RA, IL18R1, IL18RAP, IL1R1, IL1R2, IL2, IL21, IL22, IL23A, IL26, IL2RA, IL2RB, IL3, IL33R, IL36R, IL4, IL5, IL6R, IL7R, ILF2, INF2, ING5, INPP4B, INSM2, INTS3, IRF1, ITGA7, ITGB3, IVL, JAG2, JTB, KANK3, KAT2A, KAT5, KAT7, KCNC4, KCNH4, KCNK7, KCNN3, KCNQ2, KCTD17, KIAA2013, KIDINS220, KIF18B, KIF3A, KLC2, KLHL10, KLHL11, KMT2A, KPLCE, KPNB1, KPRP, KRT10, KRT12, KRT20, KRT222, KRT23, KRT24, KRT25, KRT26, KRT27, KRT28, KRT39, KRT40, KRTAP1-1, KRTAP1-3, KRTAP1-4, KRTAP1-5, KRTAP2-1, KRTAP2-2, KRTAP2-3, KRTAP2-4, KRTAP3-1, KRTAP3-2, KRTAP3-3, KRTAP4-16, KRTAP4-7, KRTAP4-8, LCE1A, LCE1B, LCE1C, LCE1D, LCE1E, LCE1F, LCE2A, LCE2B, LCE2C, LCE2D, LCE3A, LCE3B, LCE3C, LCE3D, LCE3E, LCE4A, LCE5A, LCE6A, LDLRAD3, LDLRAD4, LEAP2, LELP1, LGI3, LIME1, LINC02210-CRHR1, LINGO4, LITAF, LKAAEAR1, LMAN2, LMBRD2, LRRC32, LRRC46, LSM2, LST1, LTA, LTAP1, LTB, LTBP3, LY6G5B, LY6G5C, LY6G6C, LY6G6D, LY6G6F, LYRM7, LYSMD1, MACO1, MAD2L2, MAP3K11, MAP3K14, MAP3K7, MARCHF2, MBD3L1, MCAM, MCCD1, MCEE, MCL1, MDN1, MEIKIN, MERTK, MFN2, MFRP, MICA, MICB, MIIP, MINDY1, MIP, MLLT11, MLX, MMP1, MMP10, MMP12, MMP13, MMP19, MMP20, MMP27, MMP3, MMP7, MMP8, MOK, MPHOSPH10, MPIG6B, MPST, MRPL10, MRPL9, MRPS21, MRPS28, MSH5, MSL1, MTA1, MTHFR, MTMR11, MUC16, MUC22, MUS81, MXD3, MYL6, MYL6B, MYO1F, MYO7A, MYT1, NABP2, NADK2, NAGK, NAGLU, NCF4, NCMAP, NCR3, NDUFA7, NELFE, NEU1, NEU4, NEURL1B, NFE2L1, NFILZ, NFKBIA, NFKBIL1, NFX1, NGFR, NHERF4, NIPAL3, NKAIN4, NKIRAS2, NKX2-5, NLRX1, NMT1, NOAZFP, NOL6, NOTCH4, NPBWR2, NPEPPS, NPM2, NPPA, NPPB, NPR1, NR4A3, NSD1, NSMCE2, NT5C3B, NUBP1, NUDT14, NUDT18, NUDT6, NUP107, NUP210L, NXPH3, OAZ3, ODAD4, OMP, OPRL1, OR10P1, OR1M1, OR2AP1, OR2Z1, OR6C4, OR6C68, OR7G1, OR7G2, OR7G3, ORMDL2, OSBPL7, OTUD7B, OTULIN, OTULINL, OVOL1, P4HA2, PA2G4, PACS1, PACS2, PAFAH1B2, PAIP2B, PAN2, PAPOLG, PARK7, PBX2, PBXIP1, PCNX3, PCSK7, PDCD1, PDLIM4, PDLIM7, PEX13, PFKFB3, PFN3, PGLYRP3, PGLYRP4, PHB1, PHLDB1, PHOSPHO1, PHYHIP, PI4KB, PIGC, PIP5K1A, PIWIL2, PLCD3, PLD4, PLEKHH3, PLEKHM1, PLEKHO1, PLOD1, PLXNC1, PMEL, PMVK, PNPO, POGZ, POLA2, POLR3D, POU5F1, PPDPF, PPP2R3C, PPT2, PRAM1, PRDX6, PRELID1, PRELID3A, PRKCQ, PRM1, PRM2, PRM3, PRORP, PRPF3, PRPF6, PRR15L, PRR5L, PRR7, PRR9, PRRC2A, PRRT1, PRSS3, PRUNE1, PSG1, PSMA5, PSMA6, PSMB4, PSMB8, PSMB9, PSMC3IP, PSMD4, PSMG2, PSORS1C1, PSORS1C2, PTK2, PTK6, PTPN2, PUS10, PVALB, PYM1, RAB11B, RAB13, RAB1B, RAB24, RAB5B, RAB5C, RAC2, RAD50, RAG1, RAG2, RALGAPA1, RAMP2, RANBP3L, RAP1B, RAPGEF6, RAPGEFL1, RARA, RBM17, RCAN3, RCOR1, RDH5, REEP4, REL, RELA, RERE, RETREG3, RFX5, RGS14, RGS19, RHCE, RHD, RIIAD1, RMI2, RMP64, RNASEH2C, RNF214, RNF26, RNF41, RNF5, RORC, RPL26L1, RPL41, RPRD2, RPS25, RPS26, RPS27, RPS28, RPTN, RSPH3, RSRP1, RTEL1, RTKN2, RTP5, RUNX3, S100A1, S100A10, S100A11, S100A12, S100A13, S100A14, S100A16, S100A2, S100A3, S100A4, S100A5, S100A6, S100A7, S100A7A, S100A8, S100A9, SAMD10, SANBR, SAPCD1, SARNP, SART1, SATB1, SAXO6, SCNM1, SCRN2, SCYL1, SEC61B, SEH1L, SELENBP1, SEMA6C, SEPTIN2, SEPTIN8, SETDB1, SF3B2, SF3B4, SFTPC, SH3PXD2B, SHE, SHROOM1, SIDT2, SIK3, SIPA1, SIVA1, SKAP1, SKIC2, SKP2, SLC22A4, SLC22A5, SLC25A45, SLC25A46, SLC27A3, SLC2A4RG, SLC34A1, SLC35A5, SLC35B1, SLC35E3, SLC37A4, SLC39A1, SLC39A14, SLC39A5, SLC44A4, SLC45A1, SLC67A2, SLC6A17, SLC9A2, SLC9A4, SLC9C2, SMARCC2, SMARCE1, SMCP, SMU1, SNAPIN, SNF8, SNX11, SNX27, SNX32, SOCS1, SORT1, SOWAHA, SOX18, SP2, SP6, SPATA32, SPEF2, SPINK4, SPIRE1, SPOP, SPRR1A, SPRR1B, SPRR2A, SPRR2B, SPRR2D, SPRR2E, SPRR2F, SPRR2G, SPRR3, SPRR4, SPRYD4, SRMS, SRP54, SRRM1, SSTR3, STARD4, STAT2, STAT3, STAT5A, STAT5B, STK25, STMN3, STRIP1, STX17, SUCO, SUOX, SUSD5, SV2A, SYF2, SYPL2, SYTL3, TAC4, TAGAP, TAGLN, TAP1, TAP2, TARS2, TASOR2, TBKBP1, TBX21, TCEA2, TCF19, TCHH, TCHHL1, TDRD10, TDRKH, TECPR2, TEDC1, TEKT5, TEX22, TEX261, TEX50, TGFA, TGFBR1, THAP12, THAP4, THEM4, THEM5, TIGD3, TIMELESS, TIPE2, TMCC3, TMED9, TMEM121, TMEM123, TMEM179, TMEM181, TMEM182, TMEM232, TMEM25, TMEM50A, TMOD4, TMPPE, TMPRSS6, TMT1B, TNF, TNFAIP2, TNFRSF1B, TNFRSF6B, TNFRSF8, TNFRSF9, TNFSF18, TNFSF4, TNP2, TNS4, TNXB, TOP2A, TPD52, TPD52L2, TPM3, TRAF3, TRAF6, TRAPPC4, TRAPPC9, TREH, TRIB1, TRIL, TRIM71, TRIO, TSBP1, TSGA10IP, TSKU, TSLP, TST, TTC36, TUBB6, TUBG1, TUBG2, TUFT1, TVP23A, TXN2, UBAP2, UBAP2L, UBE2Q1, UBE2R2, UBE2Z, UBE4A, UBL4B, UBP1, UBTD2, UCKL1, UGT3A1, UGT3A2, UIMC1, UNC5A, UPK2, UQCRQ, USP2, USP34, UVRAG, VARS1, VAX2, VPS11, VPS13D, VPS25, VPS45, VPS72, VWA7, WDR36, WHR1, WIPF2, WNK4, WNT11, XPO7, YIF1A, YTHDF1, ZBTB10, ZBTB12, ZBTB42, ZBTB46, ZC3H10, ZCCHC10, ZGPAT, ZNF317, ZNF346, ZNF365, ZNF385C, ZNF414, ZNF512B, ZNF558, ZNF638, ZNF652, ZNF687, ZNF704, ZNF839, ZNRD2, ZPR1
Column: 41467_2023_41180_MOESM4_ESM.xlsx-Supplementary_Data_11-Unnamed_4
Caption: recent GWAS meta-analysis within the EAGLE (EArly Genetics and Lifecourse Epidemiology) consortium, published in 20**1**  Supplementary Data 1-13

Paper: PMC10550990
